Paper: PMC12386361
Gene lists read by software from the paper's tables and supplementary files (Rummagene). Names were converted to human gene symbols, whatever the organism studied; row order is not kept.

Column: ijms-26-07919.nxml-Table_1-Gene_Name
Genes (19): IFIT3, PWP2, OLFM4, CHI3L1, SCD5, TMEM191B, TBC1D3, FOLR3, IFI6, OSM, CAMP, ADARB2, CD177, RPH3A, MX1, MS4A3, PTPRF, MYO18B, SIK1
